Paper: PMC9934066
Gene lists read by software from the paper's tables and supplementary files (Rummagene). Names were converted to human gene symbols, whatever the organism studied; row order is not kept.

Column: pnas.2213622120.sd05.xlsx-Dataset_S5-Dataset_S5_Differentially_regulated_transcripts_identified_by_RNA-seq_analysis_in_differentiated_human_TS_cells_following_CITED2_knockdown
Caption: Dataset S05 (XLSX)  Click here for additional data file
Genes (700): MT1E, NUAK2, GAA, TAPBP, CDC25B, GDPD2, CRACDL, CLCN7, HSPA1A, S100A10, MYBL2, SCAF1, NRN1L, APOBEC3B, SLPI, APOC1, KCTD12, LAMA1, PYGB, CXCR4, DEPP1, LIPA, GRAMD2A, GLO1, LPCAT1, TENT5B, FLT4, SRXN1, CENPB, ITGA5, NRIP1, GH2, FBRS, MICALL1, ANGPTL4, LAIR2, COL12A1, AIF1L, S100A6, GPATCH11, PLP2, APLP2, SIGIRR, SBSN, LHFPL6, AKAP12, NECTIN1, CMPK2, BOK, TMED1, AARS1, MEPCE, ADRM1, RHPN2, CD99, KCNE5, GALNT6, NES, CARD16, C19orf33, SACK1D, DUSP9, MUC15, MGAT4A, PTPN1, PRUNE2, TRIM16, ESPN, MRLN, DEGS2, ERO1A, NOL6, COL1A2, FSTL3, GPT2, FOXP4, RABGGTA, BCL9L, SH3BP5, TNFAIP2, FOXO4, GBA1, COL9A3, TET3, SLC30A2, HERC6, COX6C, SOD3, SLC29A2, MMP24OS, ALDH4A1, SFRP1, MYO1B, DUSP14, EPPK1, B3GNT7, PLCD4, EHD1, SLC7A8, TMEM256, TNFSF10, CNN3, MMP19, PGRMC1, TM7SF3, NAXE, TUFT1, ADCK2, CTPS1, RPL31, HMGN2, P4HA1, MGLL, PLXNB1, ELK1, TBX2, ABHD8, IQSEC1, P2RY6, ATP6V0C, PRKAB2, PLOD2, PHLDA3, PLCD3, AMOTL2, SPNS1, AP2A1, PLXNA2, SMPD1, CD320, SLC46A1, ZNF777, SLC25A15, EEF1A2, CITED2, PTN, PIEZO1, PTGES, GPR87, SPTBN1, ST14, ADAM19, LAMA5, ECI1, LRRC32, MARVELD3, CST2, BTG2, PLA2G7, CASP4, COL1A1, SPON2, IFIT2, CYB5R1, BCAM, OLR1, NT5E, H2AX, SULF2, ASNS, SMG5, HSD17B1, STAU1, MGAT3, SRM, CLN5, SPTAN1, MAPKAPK3, FOLR1, CROT, CSF3R, PCP4L1, TMEM106C, ADAM9, APMAP, KLF6, HAPLN3, CNOT12, TMEM140, DGAT1, TRAP1, KCNF1, VTN, SLCO2A1, CLDN4, ENTREP1, MYO7A, PSTPIP2, CST6, TFCP2L1, THBS1, PRSS41, CD68, DPPA3, SLC20A2, PAGE4, ADAM12, PTPN23, GALM, IL2RB, OLFML3, LGALS1, SLC44A2, PLEKHO2, CAV1, TCEAL4, MAGEA6, AHCY, TPRA1, CYP2S1, MPP1, TRIM56, UXS1, STK26, VAMP8, IFFO2, ITGA3, PDE6H, LYN, C1orf122, DYNLRB1, ALOX5, NOS2, PRPF6, FBLN5, EFNA1, ISG15, CSH1, EHD2, TRIM58, MORF4L2, XAGE3, SLC3A2, MYL9, SMPDL3A, LY6G6C, DSC2, RNF157, TMEM63A, LAPTM4B, SLC18A3, MX1, CERS4, PINK1, B2M, PXDN, CRIM1, TKT, PPL, SLC39A6, GSTO1, CEMIP2, TOMM34, ACAN, FBN2, AMZ1, C6orf132, PAQR7, G6PC3, LAMB4, MXRA8, PAPPA, DDAH1, ITGA6, SQSTM1, UPP1, FBLN2, FBN1, HIGD1A, SERPINB6, SEMA4C, FLT1, MYORG, SCAND1, TMEM125, NOTUM, TGM2, ITGA1, SLC17A5, SEMA4B, JAM3, ALDH16A1, SLC7A4, KRT81, PLK2, OGDH, LRCH4, LEP, STARD10, PLOD1, MYO1D, TNS4, TGM1, COXFA4L3, RAB20, MT1G, UNC13D, SFN, PLTP, TMEM40, CDC42EP5, COL17A1, EEIG1, PLAC8, CCNYL1, MT2A, MAMDC2, CCL5, TPM1, SASH1, ACVRL1, BCAT2, KRT17, MMP11, PRSS23, MT1H, LY6K, COL4A1, LARP1, LAMB2, SFXN3, COL4A2, NHERF1, GJA5, NQO1, RPTOR, PRSS21, QSOX1, SYNPO, HCAR3, AFAP1, TMSB10, C3, CTAG2, TINAGL1, FLII, CDK7, LAD1, FLYWCH2, NPPB, S100A4, CAPN2, IL6ST, RALBP1, CACNG4, COL27A1, SLC5A6, MARCKS, IL10RA, KRT86, MAGEA9B, ABCD1, MICAL2, PGD, PROS1, OAS2, AMOT, ZNF114, CRYBG2, CLDN1, BCL2L1, ANXA8L1, EHD3, PPARG, PIK3CB, CTSA, OAS3, PROM2, PDIA5, ALPP, TMEM91, PYCR1, OASL, TM7SF2, PALM, TNFRSF10C, PSG8, RPL34, SCUBE1, AGRN, TAX1BP3, ST3GAL4, POR, FBLN1, MIEN1, HS6ST1, DLX5, LAMA4, EMILIN2, CSH2, IL1R1, MEX3D, FURIN, GALNT11, UPK2, MT1B, SERPINF1, TAGLN, SLX1B, MAGEA3, COMMD7, PTPRU, CDH5, DDRGK1, CLTB, SAT1, NOTCH2, REXO1, MAVS, PDLIM1, SLC7A5, MED16, SLC15A3, PCSK6, USP5, PGAP6, YARS1, GPR146, ODC1, MUC4, CGB2, RARS2, PCDH1, NDUFS6, TRIM29, SHISA5, SOX4, ADGRG1, IRF7, MAGED4B, CD81, PEG10, PDIA4, DLX6, NIBAN2, ASAH1, DSP, LAMC2, HSD17B10, CITED4, AP1B1, WWC1, SLC52A3, AKR7A2, ADCY6, SPARC, C1QTNF1, TMPRSS2, CCDC97, RPS6KA4, COL21A1, TNIP1, TFPI2, KRT18, WNT7B, SLCO4A1, MARCHF4, PRSS12, PIGT, CST3, SIRPA, EPOP, EIF6, NLRP2, TBL1X, ITGB1, BAIAP2, RAB25, LTBP1, RBM42, RHBDD2, ARFGAP2, DHRS3, ANGPT4, LIMK2, AKT1, SOX15, PLAAT2, OXTR, GCM1, DLG5, ISYNA1, ANKRD13A, LAPTM4A, EPOR, TFE3, LIN28A, COL5A2, KCNJ2, HSPG2, SLC39A1, C11orf52, RNPEPL1, MBNL3, FAT2, FHOD3, PLAAT4, HSPA1B, MOCS1, IFI35, GCH1, PRR9, AMOTL1, TSPAN15, SRCAP, SOCS1, GDE1, PPM1N, CCN1, DPP4, RAB13, NXPH3, LRRN1, TNNI2, NYNRIN, SHROOM2, LDHA, IGFBP2, ACSL4, ISM2, MYOF, ZNF512B, SLC7A7, TFAP2A, DCTD, MDFI, SLC9A1, TACSTD2, RPL7, PCSK1N, TP53, EFNB1, PTH1R, PBXIP1, SH3GLB2, PLPPR3, HLA-E, NECTIN4, TRIB3, MACIR, RSAD2, PAM, ADI1, ALDH2, ANXA4, ZNF385A, GPX3, DIO2, WDR86, SLC2A3, VCAN, RBCK1, ANXA8, SPINT1, MYH14, CLEC11A, LASP1, ADAP2, HMGA1, CDC20, ITGB4, CDC42EP2, TNFRSF1B, ASCL2, ZNF219, LARGE2, DHCR24, GPR32, MGAT5, ELOVL5, CXCL16, MT1X, VASN, ARAF, KISS1R, SLX9, PLK3, GPRC5A, P2RX2, LRP5, JUN, C12orf75, TRIP6, SLC38A3, TOMM20, OVCA2, PPP1R15A, GDPD3, CAPN1, PLEC, GCNT1, MMP2, SUSD2, L1CAM, KYNU, ABHD12, SCARA3, MT1F, JPH2, LRPAP1, LRP2, SCRIB, ZYX, HLA-G, UCP2, IRF9, HCFC1, AQP3, APOBEC3C, JADE2, SNAI2, MAGEA12, FLNA, UGP2, HPGD, AP5S1, FGFR3, LAMC1, LVRN, SLC38A10, ABHD4, SLC35F6, TCF7L2, FAM89A, SCAMP4, PLEKHA6, ABCB6, EPCAM, SLC29A3, SLC35A4, APOL1, ABHD16B, RAB11FIP4, PARP10, ATG2A, CLEC1A, ACHE, GRINA, SLN, IER3, ERBB2, TSPO, AKT1S1, ATF5, DLX4, CLU, RAC3, ARHGAP23, LSR, EPS8L2, HTRA4, NXN, HEG1, GAS6, TEAD4, ENTPD6, MBOAT1, PTGDS, MCRIP2, PPFIBP2, FN1, F3, INPPL1, CCDC85C, S100A16, HBZ, HELZ2, CCR7, PLXDC2, CCNE1, IGF2, TNFRSF12A, CDKN1A, RPS6, KLK6, SESN2, ACTG2, CD7, GCSH, PDCD4, MYCN, LAMP3, RHOD, UBASH3B, WNT6, GRB2, BNIP3, LAMB3, ACTA1, SLC4A2, EFHD1, PRCP, SLC16A13, ANKRD24, ZNFX1, EBI3, LPCAT3, CAVIN1, PLEKHA7, INA
